Paper: PMC6873406
Source: Rummagene, which extracts columns of genes from supplementary tables. Genes are given as human symbols even where the study used another organism, and not in the table's order.

Column: 12859_2019_Article_2881.nxml--Gene
Caption: Combinations of two drugs are tested. The best combination consists of Everolimus/Trametinib (Table **4**)  A detailed view of effects of Everolimus/Trametinib on gene mutations, highlighting the circuit output without (second column) and with drug (third column), and the corresponding change in the scoreEGFRERBB2EML4-ALKPTENKRASBRAFPIK3CAAKTMEKEML4-ALK+p16
Genes (7): AKT1, ALK, BRAF, EGFR, ERBB2, KRAS, PTEN

Column: 12859_2019_Article_2881.nxml--Mutation
Genes (8): AKT1, BRAF, EGFR, ERBB2, KRAS, MAP2K7, PIK3CA, PTEN
